Paper: PMC2759961
Source: Rummagene, which extracts columns of genes from supplementary tables. Genes are given as human symbols even where the study used another organism, and not in the table's order.

Column: 1471-2105-10-294-S1.xls-t2d-Gene
Caption: by the Wellcome Trust Case Control Consortium (WTCCC) [3]. The data set consists of **1**  Additional file 1List of SNPs for the association study of T2D. This Excel spreadsheet file contains the information about 7,065 SNPs which are explored during the genetic association study of T2D. Bonferroni-corrected and uncorrected χ2's p-values from single-locus analyses are also provided  Click here for file
Genes (365): IFNG, ANXA1, SDC2, CDKN2B, PPARD, CMA1, ADCYAP1, HNF1B, GPC5, PRKCB, ADAMTS9, SOD3, NOTCH2, SLC22A1, CDK4, BDKRB2, KLF3, ADH1B, AQP7, SLC8A1, WRN, F5, LEP, CHRM3, CACNA1E, REN, NOS2, PRKN, SUMO4, ADD1, PTPRC, FAS, TNFRSF1A, SLC6A2, INSIG2, SOD2, VEGFA, SCARB1, AGT, AKR1B10, NQO1, GFPT2, MCHR1, RETN, PANK4, IL10, PPARG, TLR4, REG1A, RXRG, VDR, CDKN2A, HSPA4, LPIN1, ADH1C, PKN2, AKR1B1, GSTA1, BMAL1, IRAK1, CD38, MTHFR, TAP1, RDH5, AKAP10, SLC22A2, CYB5R4, AHI1, IL1B, BTC, PKLR, GCKR, PAX6, HTR2C, ADIPOR2, KIR2DS4, GHRL, CTLA4, IGF2R, APOM, SLC2A9, G6PC2, TFAP2B, TCF7L2, IL6, GPX3, ESRRG, ALMS1, UCP2, SLC2A10, SCG5, DRD2, KCNJ10, FGF2, CCL2, NPY2R, ATF6, TPMT, LARS2, TNFAIP3, HAS2, CYP2C8, CAMTA1, ADIPOQ, RBP4, KCTD12, GCG, PPARGC1A, PPY, TNFRSF1B, IGF1, MAOB, PON1, AGTR1, IGF2BP1, HLA-DQB1, CAPN10, SOS1, PTPN1, CRTC2, AKT1, GYS1, IL6R, BDKRB1, COL18A1, ABCA1, PSMD9, MTTP, PTPN22, UBR1, CNDP1, HSD11B1, KCNJ9, LRPAP1, ADRB2, KLF15, CCR2, ATP1A1, IRS1, CARTPT, GFPT1, PCSK1, RNLS, LTA, PTPRS, PCSK2, CDC123, SRD5A1, NPHS1, PCK1, EXOG, IGFBP1, TIMP3, MCF2L2, PLA2G2A, SLC30A8, LPL, CYP2E1, CDKAL1, ESR1, LDLR, EXOC4, FABP2, MICA, RPGRIP1L, PSMA6, NPY5R, PDE3B, IL1A, BCHE, SRD5A2, EDN1, HMOX1, ARNT, IRS2, TSC22D3, PPARGC1B, PIK3R1, PRKAB1, FXN, SLC12A3, KL, PYY, SCD, NAMPT, PLA2G4A, IL23R, INSR, CYP2C19, HADH, SGK1, IGFBP2, CAT, FHIT, VAMP4, HNF4A, CPT1A, KLF13, IGF2BP2, ALB, FABP1, FABP3, PDK4, PTGS2, KLF12, WFS1, ISL1, NOS1AP, LRGUK, HFE, LRP5, IL1RN, CCL5, SMAD6, NPY, EXT2, COMT, ELMO1, GPX4, NR3C1, CD36, AGER, GCK, DRD3, NRF1, HLA-DPB1, ARHGEF11, SELE, ARHGEF12, CAPN5, KIF11, CASP9, LIPC, FABP4, SLC2A2, CYP3A4, CYP2C9, THBS2, IGF1R, FOXO1, ADAM12, CTSB, LMNA, PPARA, ALOX12, ITGA2, GPD2, TGM2, PTEN, SPINK1, AHSG, CSN3, PECAM1, PCK2, HNF1A, IL12B, POMC, NPPA, TSC22D1, KLF1, HGF, VWF, CASQ1, MC3R, ACAA1, LEPR, AR, SLC15A4, KLF6, KLF11, KCNJ11, REG1B, APOB, AKT2, SLC2A1, TGFB1, GLP1R, GYS2, NEUROD1, ALDH2, PLAU, INPP4B, KIR2DL1, TUB, LIPE, F3, PRKAA2, CYP2J2, EGF, CETP, ACE, PLA2G7, GSTP1, PTPRF, NPY1R, NCALD, PBX1, F2, TNMD, IGF2, KLF8, ADCY3, PGM1, LPIN2, GLO1, SOD1, PPP1R3A, GHR, DIO2, OPRM1, HLA-DQA1, MTR, NOS3, GRB10, LRP6, FAM241A, CYP11B2, SREBF1, PON2, UCP3, HIF1A, PINK1, PROCR, ITGB3, ACP1, FABP6, EPHX2, ABCC8, THADA, CDK5, IDE, ENPP1, NKX6-1, HMGCR, SORBS1, TAP2, ADM, PLAGL1, UCP1, PRKAB2, KLF7, FASLG, PIK3C2G, JAZF1, PRKCZ, UGT1A1, UTS2, ADIPOR1, IAPP, TSPAN8, SLC27A5, FTO, ALX4, HSPA1B, SCNN1B, BCAT1, CYBA, APOA2, USF1, PLIN1, KNG1, ITLN1, SELP, APOA1, LMX1A
